Paper: PMC3643849
Source: Rummagene, which extracts columns of genes from supplementary tables. Genes are given as human symbols even where the study used another organism, and not in the table's order.

Column: 1755-8794-6-14.nxml--Nearest_gene
Caption: Table **5**  Summary of prioritized genes associating MetS with cancer or inflammationCell cell adhesion and cell motilityCDH12CTNND2Signal transductionPRKD1TranscriptionNPAS3NKX2-8BRMS1LNOVA1Protein sorting
Genes (11): PRKD1 BRMS1L AKAP6 EGLN3 PPP2R3C NPAS3 STXBP6 SLC25A21 G2E3 NOVA1 SRP54

Column: 1755-8794-6-14.nxml--Biological_mechanism
Genes (7): PRKD1 CTNND2 BRMS1L NPAS3 CDH12 NOVA1 NKX2-8
